Source: Rummagene, which extracts columns of genes from supplementary tables. Genes are given as human symbols even where the study used another organism, and not in the table's order.

Genes (5): ISLR KLRB1 LTB MOXD1 ZAP70
Column: main.nxml-Table_2-Unnamed_0

Paper: PMC11415974
